Source: Rummagene, which extracts columns of genes from supplementary tables. Genes are given as human symbols even where the study used another organism, and not in the table's order.

Genes (15): DNAJA1 MAPK13 ATP6V1A MAPKAPK2 PRKDC PYGB ILK SF3B3 P4HB XPO1 PIM1 MAPK14 ABCC1 ULK1 CDK2
Column: 41467_2023_41442_MOESM8_ESM.xlsx-Compounds-Designated_Target
Caption: include 8 PPIs (targeted by total 16 compounds) and 12 kinases (targeted by total 1**5**)  Supplementary Data 5

Paper: PMC10533562 (part 4 of 4)
